Source: Rummagene, which extracts columns of genes from supplementary tables. Genes are given as human symbols even where the study used another organism, and not in the table's order.

Genes (5): CYP3A4, CYP1A2, CYP2C19, CYP2C9, CYP2D6
Column: DDR-87-e70245.nxml-Table_2-Isozyme

Paper: PMC12866936
